Paper: PMC8352570
Gene lists read by software from the paper's tables and supplementary files (Rummagene). Names were converted to human gene symbols, whatever the organism studied; row order is not kept.

Column: fncel-15-707789.nxml--Primer_name
Caption: RNA (mRNA) subunit expression was referred to the geometric mean of GAPDH and HPRT. **Table 1**  Primers used for qPCR experimentsKCNQ2KCNQ3KCNQ4KCNQ5HPRTGAPDHChAT
Genes (6): KCNQ5 HPRT1 GAPDH KCNQ4 KCNQ2 KCNQ3
